Source: Rummagene, which extracts columns of genes from supplementary tables. Genes are given as human symbols even where the study used another organism, and not in the table's order.

Genes (13): RPL29, RPL21, UBA52, RPL37, RPL24, RPL38, RPL27, RPL39, RPL18, RPL35, RPL22, RPL36, RPL32
Column: JFDS-91-0.nxml-TABLE_1-Isolate

Paper: PMC12902724
